Paper: PMC13753672 (part 8 of 61)
Source: Rummagene, which extracts columns of genes from supplementary tables. Genes are given as human symbols even where the study used another organism, and not in the table's order.

Column: PTR-40-6154-s001.xlsx-Sheet1-Unnamed_21
Genes (871): LUC7L2, TNMD, ESCO2, KANTR, TIMP3, SSB, DDX60, DAAM1, HDX, TUBB3, DIAPH2, PNPLA8, DCLK1, IQANK1, NPAT, ODF2L, MED13, FHL2, RAB11FIP2, ETNK1, CCNE2, H3C14, TCF4, SLC4A7, ELL2, IFT74, LMBRD2, CPA1, MBLAC2, ZRANB2, CDKL2, FAM107A, RFX3, ZNF148, THOC1, CHORDC1, EMSY, VGLL3, SUCO, GPR35, MT-ND4, ARHGAP4, H2AC18, LCA5, RBMS3, TBC1D32, DGKH, CCDC186, ACADSB, APOBR, GCC2, KPNA3, RTN4R, KIRREL3, OGN, MYADM, FAM20A, ZFYVE16, NUDT12, RSBN1, RRM2B, CEP162, PLP1, ARHGAP5, SLC25A36, PTBP3, TRPM7, CHD9, ZSCAN30, ABCE1, GPR135, PLEK, RUNX1T1, GLS, PLEKHA1, NEK10, EDN1, ZNF292, PDZK1IP1, DZIP3, ZNF431, SPAG9, TAOK1, ERG28, LRRCC1, PPL, MSMO1, ANKRD26, SACS, NUCB2, MSS51, CEP290, TMEM87B, MIER3, MYSM1, PCF11, CLDN2, FAM111A, TAB3, MTMR7, DNAI4, SULT1A1, NEXN, KDM7A, TMEM161B, ARID4B, MIS18BP1, ACVR2A, DNM1L, ZCCHC7, ABI3BP, THOC2, SOCS2, XK, OGT, GABRE, DIPK2A, ARGLU1, MERTK, SLK, UNC13B, PURA, ARHGAP12, TRAPPC2, ANKRD12, PDZD8, JRKL, TMEM184C, SANBR, MANEA, ITSN2, SORBS2, FZD4, MINDY2, ATP2A3, HYCC2, FILIP1L, MT-ND1, ABHD18, RIPPLY1, PRPF38B, PCDH18, CHML, PPEF1, POLR3G, SENP6, SP4, NTRK3, CYB5R1, NOP58, PAPPA, HERC3, TRPV2, RAD50, FBXO48, MT-ATP6, IFIT3, SLC7A11, LPAR4, TIA1, MASP2, FXYD1, C1GALT1, PPP2R3A, MIPOL1, ESCO1, CORO2B, CCDC88A, PCDHGB1, SYNGR1, BOD1L1, LPCAT2, HSP90B1, ETAA1, CREB1, ANK2, POLK, HAS1, SHOC2, SLC7A1, CD2AP, SMC5, NPM1, CREB5, BBOF1, HGF, STX1B, HSD17B7, DCUN1D1, CCDC47, ZUP1, LRRC17, RBM39, NAE1, TMF1, PANK3, FCHO2, GDAP1L1, PRSS27, MYBL1, PREX2, ZKSCAN8, DMTF1, OAZ3, LRRC39, CCDC82, ZBTB1, TRIM33, VEGFA, MPHOSPH10, KTN1, KLF6, CAV2, DDX10, CCDC112, COQ10B, CEP112, CELF2, SETD2, RAP1A, GREB1, TTC14, VPS37A, RABEP1, SEPTIN7, PCDHGA12, GBGT1, RPGR, EIF5B, ZMYM6, PCM1, SCAPER, TAF1D, APPL1, CD74, SYN3, MBNL1, UBE2V2, TDRKH, MVD, EEA1, COL3A1, CCP110, SESN2, LIMS2, ABCB11, ATP2B1, AP5M1, HOXD3, SMARCAD1, MPHOSPH8, TEX9, HSP90AA1, CLCN3, LIG4, ANKRD49, ATRX, IPO7, DEK, COPS2, LUC7L3, MT-ND2, SCN7A, TGFBR3L, MLLT3, TMX3, G2E3, PPWD1, FER, ZFPM2, ADAMTS1, IGF1, SYNC, ACACA, LRRC55, BTAF1, PAXBP1, MAP3K2, ACOT11, COMP, NAPB, SWT1, UBA6, CCL20, CCNC, ALDH1L2, ITGBL1, CCDC66, NPPB, UVSSA, H2BC13, CCN4, NIPBL, KRCC1, DENND2D, BMPR2, CACNA2D1, LRRC4C, RSF1, CHM, ZMYM2, PRKG2, TMTC3, CHADL, SPACA6, SOX11, NEK1, UBE3A, UPF2, ESF1, DCLRE1C, GGNBP2, MX2, MEF2A, NFIB, HMGCS1, FAM169A, DNAAF3, HDGFL3, HVCN1, TASOR, ACSL3, DNTTIP2, SLC7A3, PNISR, HSF2, TAF9, SRSF11, AIF1, LRP2BP, APOD, CLOCK, DBT, SEC62, CTH, PIBF1, PAPOLB, TASOR2, SREK1, RINL, SC5D, CCDC141, MEP1A, ENO2, GOLGB1, SLC7A5, APC, FNBP1L, CYP11B1, MAGT1, KLF9, FNDC1, P2RY6, RSBN1L, MX1, SYDE2, LIN7C, PHYHD1, MEGF9, CDHR1, PROKR1, CMKLR1, SACM1L, DNAJC2, ARL5B, KRAS, PNMA1, CEP85L, REL, SCOC, USP34, ODR4, SLC35G2, MARCHF7, MR1, ZYX, RSAD2, RP2, ARID4A, TRIB3, RNF13, ICE2, ERO1A, CD46, RFX7, BTBD8, CERS3, HELLS, CACYBP, ARHGEF9, RB1, CIART, AFAP1L2, ADAMTS6, RASA1, SAMD9L, GASK1B, BRCC3, CDC27, CEP83, HAUS3, TUG1, PKIA, AKAP5, PDS5B, TANK, SOAT2, FST, PSIP1, ASCC3, F3, PDE3B, SKIL, DTNA, CPEB4, MUC2, SMC4, TBC1D31, THAP2, GMFB, INTS6, PRRG1, NHS, WAPL, CHAC1, RGS11, NLRP2, ZMYM5, MOB1B, INSIG1, RGS2, GHR, CWF19L2, PPARGC1A, ADGRG6, CERT1, CDH17, RASA2, PKN2, BDP1, PI15, ZFP62, NPR3, ATAD2B, NPFF, MTHFD2, ELOVL6, SCLT1, WNT2B, DPEP2, HECTD2, ROCK2, EDEM3, PRKX, SPOPL, GNAQ, RUFY2, EMC2, TRAF3IP3, CLN3, CHD1, LZTFL1, JMJD1C, GATA3, RLF, CCDC17, TAF4B, NOL8, JAG1, NCOA7, PRAG1, RIF1, GADD45A, HLTF, TLCD3B, PLCB4, OSBPL8, OSR1, CAPN7, MPP7, LIPG, FUBP1, YTHDC2, UNC13C, WDR72, INHBA, NEB, IKZF5, MICU3, REV3L, IGIP, PCMTD1, TRIP11, RBM41, ZFC3H1, DEPDC1, NID2, ZBED6, LGALSL, UBA3, LSS, CELF3, STXBP3, ECHDC1, EXOC5, RESF1, ATAD5, MYO7B, GARIN1A, SRSF10, RBBP8, ARSJ, ACBD5, YES1, SMIM15, KIF20B, FKTN, ZBTB41, PHF20L1, WWP1, PIK3C2A, FMR1, TNFRSF18, VCAN, ABCG4, CNTD1, DUOX1, TINCR, SCAI, ZFP37, RPS6KA3, FAM135A, PYGM, TBC1D8B, FAM76B, CERCAM, ZHX1, LYSMD3, EFCAB8, MT-ND6, CAPS2, CHIC1, PALS1, SYAP1, SMC3, UGGT2, STAG2, RICTOR, YTHDF3, MAP3K15, CALCRL, MBNL2, HOMER1, CREBRF, KCNRG, SP3, ITGA1, ZDHHC20, GULP1, MEF2B, CEP135, CXCL10, HAS2, PPIL4, RPGRIP1L, ZBTB18, RANBP2, SMIM40, KIF18A, ATP13A3, CCNL1, RBBP6, PPIP5K2, PRKCG, RNPC3, ASAH2, TMEM123, SMC2, SLC30A4, TNNI3, PSD3, ORC4, TM6SF1, SLC1A5, SLC51A, CCSER2, MT-ATP8, ATP11C, TMEM95, ALCAM, ZFX, SLC18A2, KBTBD8, DYNC2H1, FXR1, RABGAP1L, ADAMTS5, MAP1B, PBRM1, RBM27, EML5, ADAM22, ZC3H6, EPRS1, IKZF2, COX6A2, EIF2S2, FBXO11, MGA, MTO1, ANGPT1, PSMC6, HOOK3, POLR1F, MFSD2B, ACSS2, CNTLN, PRPF40A, RAB39B, SNRNP48, PRPF39, SYCP1, PAPOLG, TIPARP, RGS17, COL11A1, SORCS1, CPED1, PPP4R3B, NPAS3, NBEAL1, MFAP4, PLK2, AACS, TLR3, DHRS9, DMXL1, DOCK11, DNAJC21, USP15, SMC6, PANK1, NOX4, BCLAF3, ANKRD1, UBN2, PHEX, HPS3, NEGR1, PPP3CA, NKTR, REEP6, CASP8AP2, ZDHHC21, LRRC27, ATP11B, AKAP9, COL20A1, ULBP1, GNG2, ZMYND10, PPP1R12A, LCORL, ZMAT1, MOSPD2, SNX16, ATG10, KMT2E, FAM199X, SEC31B, SOCS4, CACNB2, CCDC169, SHPRH, CCDC122, NECAB3, SLC17A9, MTSS1, MAN2A1, FMN1, NBN, EIF3A, MAP2, PDGFB, GPR75, OAS2, LRIF1, REXO2, CCAR1, SH3BGRL, MAP9, CFAP97, RPS6KB1, SLF1, NAA15, DCN, ZNF260, RBM25, KRIT1, UPRT, ASXL2, EVI5, GIPC3, ROCK1, PHIP, RND3, EBF1, PCDHGA8, GPBP1, TAB2, COL28A1, TOP2B, UPF3B, MAPK8, EDIL3, CENPQ, CSPP1, RB1CC1, FAR2, GPCPD1, MYO9A, PI16, ASPN, LCP1, CEP295, FLRT2, NFAT5, PLAG1, TMEM106B, SLTM, TSGA10, PPIG, NRBP2, COL4A6, UTP14C, KIF5B, BRAF, TM7SF2, CCDC18, STYX, PHF3, MECOM, RNF141, USP53, CHCHD10, CDKL5, RBMS1, NIPAL1, PWWP3B, PLCXD2, ECM2, FAR1, U2SURP, RMI1, PDE4D, EFCAB3, LRCH2, WASHC4, STK3, PRP4K, GPHA2, PNN, BRWD3, LIMS1, INTS6L, CAPNS2, KLF4, DDIAS, CWC27, NSDHL, CCDC39, RO60, TRMT13, TOP1, RALGAPA1, GPR137C, AXDND1, SNX13, MID2, KANSL1L, BLM, PCDHGC5, SH3TC2, ERBIN, IFI44, ZSCAN26, SEMA4G, AKAP11, DOC2A, ATR, TMEM184A, PPP4R3A, HIF1A, IDI1, MT-ND5, FGF21, USP18, PGGT1B, ASH1L, DYNLT3, FYTTD1, DDR2, SAMD12, TMED5, DENND4A, TCEA3, PTPN4, DACH2, CHMP4C, RBM26, TPR, REP15, ENTPD2, LARP4, ADAMTS12, PICALM, NEMF, CFAP210, YME1L1, FNIP1, CDH11, GAS2, PIWIL2, FPGT, SFRP2, COL5A3, EHBP1, HERC6, F8, PMVK, POSTN, CDC50A, TXLNG, VPS13A, CCDC34, SIRT1, TFPI, ARHGAP29, OMD, PRUNE2, STMN4, ZC3H7A, XAF1, LMOD1, CPAP, MAGI3, CCL28, MTM1, ADCY1, RSRC2, PHF19, CEP170, ZBTB20, SLC6A9, BDNF, KLHL28, KATNBL1, PTN, GBP7, PDE1C, PCGF5, LACTB2, BCLAF1, NSRP1, ABCA4, TUT4, ANGPTL6, NDUFAF4, IFIT1, SENP7, SCD5

Column: PTR-40-6154-s001.xlsx-Sheet1-Unnamed_22
Genes (508): PROCR, HIP1, GSTA4, ADORA2B, SQOR, CEP89, PPP1R14B, FANCD2, RNASEH2A, TUBA4A, A4GALT, MRPS6, GTF2H4, ABCC4, GALNT15, ANGPT2, HPDL, SLC40A1, GSDMD, GPATCH3, SHANK2, TIMM13, SPRR2B, INSYN1, RNF128, TIGIT, CD300LB, RECQL4, RBP1, LVRN, IL16, MSMP, SOD2, KLF11, TXNRD2, ENTPD5, VGF, UFSP1, SNRPB, GTF3C5, CSRNP1, ETFB, KIF2C, PTGS2, ARC, PDE1B, GRTP1, AURKA, SCG5, NOS2, UPK3BL1, SPC24, SERP2, PITPNC1, RBM19, CFAP161, NME1, ENDOU, GALNT11, ABHD8, SEMA4A, RAN, NAPRT, PGD, RPS19, LRRC4B, AIF1L, SNTA1, AQP3, PAM, OIT3, NQO1, NHP2, DARS2, AARSD1, ATP5ME, ATP5MC3, SRPX2, SMOX, MCM10, ETHE1, LTBP1, LOXL2, FABP4, ALDH3A1, ABCC3, MCAT, GSDME, CHTF18, ARHGEF39, DGCR6, PAQR7, FRAT2, RBKS, MCRS1, AMIGO1, HTRA2, SPR, CDK1, SAPCD2, SLC15A3, EPS8L2, CDC20, ATP8B4, CENPS, GAREM2, RND1, HRH1, USP50, STEAP4, MMD, UQCC2, TEDC1, EPPK1, NHEJ1, POP7, UCP2, PTGIR, ITGB7, ABI3, SNRPD2, SPAAR, SCRN2, PMF1, XKR5, H2AJ, NDUFB2, PRSS16, SAA1, ADA, CCDC152, STC2, LGALS2, GDA, CAD, ADGRF5, IMPA2, MXD3, THEM6, CCNO, NEDD8, NR1H3, SNRNP40, DYRK3, GSTA2, OAZ1, NUBP1, CCL11, FTL, SSTR5, IL36G, VNN1, LGR6, SOCS1, ID1, IL12RB1, RBP2, BIRC5, DTYMK, PRAM1, BUB1B, TNS4, MMP10, SMDT1, IFITM1, ASF1B, ACOD1, PDE2A, RAMP3, TMEM160, TOMM40L, GSTA5, CDC25C, DEPDC7, BRICD5, DMKN, SPTBN4, LRRC8D, EPHX2, MRPS28, CLDN15, ALYREF, CYFIP2, BCL2L15, CMC2, KIF22, CCDC124, LAMTOR4, RAPGEF5, NES, NFKBIA, TIGD3, CDCA3, MRPL34, MAB21L3, ACADL, KLK10, RAB5IF, GLUL, FNDC9, M1AP, CD300A, MMP8, SLC11A1, CHAF1A, IER3, GRHL2, CEBPB, NEK2, C1QTNF1, IL4R, NMNAT3, ALDH1A1, CFB, SLC1A2, CD14, DLK2, PPCS, PLET1, NME6, EHF, ACAA2, UQCR10, KRT5, ALPL, SHKBP1, GJC2, AQP5, TMEM132A, MCM7, CCNF, H2AZ1, ALDH9A1, HMOX1, CMTM5, ESPL1, ASIC1, IL33R, ZXDA, TMEM179, GSTA1, SLCO4A1, TMEM14C, ATP1A1, GDF5, SAYSD1, IL1A, DNAH6, ARHGEF10L, CXCL5, MARK1, WDR93, LIPE, TMED1, KCNJ15, UBE2T, AOPEP, RETSAT, FMC1, CD24, HP, UROD, ATP5F1E, TYMS, H4C9, SLC16A5, S100A4, EMILIN2, RAP1GAP, TMEM119, RAD54L, GNGT2, RNASEH2C, SNRNP25, SLC48A1, PHLDA1, NUDT1, PIK3R5, SLPI, SUMO3, PSMB5, PRDX1, PDK4, MMRN2, SACK1D, ECH1, DHRS3, PADI2, HRCT1, CDCA8, POLR1C, KANSL2, KIFC3, CHD1L, DGAT2, SERPINI1, ENDOG, KRT76, NELFCD, GSTA3, HSPA1A, STC1, LRWD1, ACADVL, MTFR2, HEY1, CENPA, TBC1D2, THSD4, GIPC2, BOD1, ADCY7, COQ7, RANGAP1, BAX, RAB37, MCM5, PTGES, DEPDC1B, GSTO2, DNMT3L, ABCB6, EME1, CSF2RB, CEMIP, NEURL3, ATP8B3, TALDO1, FGD3, TESMIN, CENPW, SLC25A20, GUK1, RPL39, TNFRSF9, FHOD3, RELT, NDUFA2, RHEBL1, DIPK1C, ELFN1, RANBP3L, TXNRD1, MYO16, PEBP1, MMP13, ASB4, NDUFB1, FOLR1, EPAS1, PEX11A, NXT1, PPARG, LCN2, RMI2, CDCA5, MAMDC2, ARHGAP45, IL13RA2, SLC25A10, EEPD1, SRXN1, EEF1AKMT4, SSNA1, CBR3, S100A3, POLR2F, SAA2, NUDT9, CCL8, TMEM120A, ISCU, SLC22A5, AUNIP, DNPH1, SLC43A2, MMP3, MTARC2, FGF23, UPP1, HLF, NNMT, XDH, EPN3, NSMCE1, PTGS1, CAMP, CABP4, TLR7, GTSE1, TIMM50, NCAPD2, CYP26B1, NRXN2, ID2, IL18RAP, SLC25A5, DPEP1, TIMELESS, SLC39A4, PTGES2, MRM3, SELP, CAMK2B, CALR3, ASGR1, OLFM1, FAIM2, RCC1L, LRP4, SNCG, PRR7, TTC39C, CD93, NPAS1, HMGCS2, TBL3, POP5, ACCSL, RGS4, WFDC3, FKBP2, ACSBG1, KIF20A, FGFBP1, DNAJC12, LY6S, DCTPP1, CLCA2, AP1S1, RPA2, FEN1, CCDC184, TYRO3, SPAG5, TMEM158, ABCD2, GRAP, AARS2, NUDT15, TUBD1, ATOX1, NPR1, TIMM22, RPS29, MREG, FTH1, SLC22A23, ALDH16A1, PSCA, DUSP9, HAUS4, CSF1R, NDUFV1, TWIST2, RAD51, PSMG3, FANCI, BPGM, DRC9, SEPTIN4, CDKN2D, MAPKAPK2, GCLC, CCDC85B, ECI2, PRRG4, RNF183, BDKRB1, ATOH8, PLK1, CTSW, SDHB, PLIN2, CCL2, PHB1, UQCC5, SELENOH, TK1, DNAJB13, NDUFC1, NME3, RDM1, CPT1A, SLC25A34, ESD, INHBB, GPC1, EXTL3, TOR4A, AOC1, MCM3, PHOSPHO1, PSMB6, RFC5, POLD1, BDKRB2, SBK1, IBA57, GUSB, MPP2, PRTG, SBSN, FBXO2, ANGPTL4, BLVRB, DPT, KLK6

Column: PTR-40-6154-s001.xlsx-Sheet1-Unnamed_23
Genes (1189): P4HA1, SYN3, FAM169A, ADAMTS1, TRIM33, NBN, PI15, CLK1, TM6SF1, OAS2, REV3L, CFAP36, TMEM132B, SP4, S100A7A, CYP11B1, IL1RN, CHML, DMTF1, PRUNE2, RUFY2, NIPAL1, COL5A2, DEK, GBGT1, SETX, PTAR1, TOGARAM1, LIN28B, SLC4A7, SMIM10L1, SMCHD1, CEP295, SMOC2, ASH1L, EIF3A, KATNBL1, ZMYM4, CAV1, RBM39, CD46, TOP2B, ITGB4, BCL11B, PI16, CENPE, MAPK8, TRIM43B, SRSF10, ARGLU1, MSS51, ESCO1, DEPDC1, DCN, HPS3, CAPN11, PBRM1, KANSL1L, SLK, IKZF5, HDX, OSR1, PLEKHA1, TCF4, TAGLN, GPCPD1, CLDN2, CLOCK, LIG4, PDE1C, ADAMTS12, PIWIL2, INSIG1, RAB11FIP2, ETNK1, APLN, CLVS1, CORO2B, ABCB7, MIGA1, NOL8, ECM2, CDO1, IMPACT, ATP2B1, ZBED6, COL28A1, DDIT3, DNHD1, ZFX, SAMD5, CPXM1, SPACA6, GNAI3, LZTFL1, SREK1, PHF19, DPEP2, CFAP210, ERBIN, KIF3A, GPR135, RSF1, TAF1, LNPEP, HYCC2, DNAAF3, ADGRG6, RNPC3, N4BP2L2, DAAM1, BRWD3, PCMTD1, TMF1, PRPF39, MGA, CTDSPL2, PNPLA8, FAR1, BCLAF3, TLR3, CCAR1, ROCK1, ETAA1, FLRT2, ZC3H6, NAA15, PHEX, PPP3CA, JRKL, TTC3, CD72, FHL2, ANO1, BRAF, WAC, ARL13B, ICE2, DCLK1, ANKRD1, EFCAB7, ZNF292, TASOR2, DBT, KLHL28, GLS, SH3TC2, TGFBR3L, MSMO1, MPHOSPH10, MERTK, CKLF, XIAP, TBC1D32, SLC2A13, TUBB3, LSS, MEF2B, RSBN1L, PTBP3, TRIM17, FAM20A, AACS, TUG1, CPAP, PDZD8, CDC50A, DIPK2A, ACADSB, MAP2, RBM26, NPAT, PRKCA, CNGB1, CAPS2, KIF18A, DOC2A, TNFRSF18, LRRCC1, MBTD1, DHX36, TMEM87B, ARSJ, TTC14, RBM6, PHF14, DNAI4, TLCD3B, MINDY2, CAPNS2, ELMOD2, VGLL3, UPF3B, TRPM7, PLK2, ITGA1, DDX50, UBN2, UBR3, ZRANB1, EPS15, YME1L1, FKTN, ESF1, NOP58, ACTG2, F8, DNM3, PRKCG, FAR2, LCA5, ATP13A3, ZMYM6, PHF20L1, G2E3, RBM25, RNF141, RPGR, MIPOL1, EIF5A2, DNM1L, ARFGEF1, CSPP1, CCDC138, YAE1, GBP4, NEXN, AXDND1, PRKG2, GPR85, TXLNG, MDM4, GOLGB1, NPM1, POLR1F, PTPN4, VPS13A, SYNC, SYCP1, GRPR, TMEM184C, TRIB3, TMEM184A, THOC2, CLCN6, NUP210L, CD34, TSPAN32, GLIS2, STX1B, BMI1, GBP7, CAPN7, SLC51A, IGIP, FAM76B, NCAM1, COL5A3, SEC62, PRP4K, ARHGAP5, USP53, TAOK1, ARID4A, MIER3, SECISBP2L, CCNT2, XK, GGT6, CCDC66, LGALSL, APC, CNTD1, NECAB3, NCOA7, AP1S2, TFPI, PCDHGC5, RAD50, CLEC2D, DIAPH2, WFDC12, POLK, C1GALT1, CHMP4C, U2SURP, LPL, EBF1, SNAI2, CDKL2, COL2A1, NEGR1, KNL1, SLC8A1, SMARCA5, PIBF1, PAK3, DDX10, CACNA2D1, AKAP11, ZSCAN30, UBA6, EBF3, OGT, SH3BGRL, LMBRD2, GFRA1, ANKRD12, OXR1, SORCS1, ADAMTS5, LRP2BP, WDR72, LPAR4, SMARCAD1, ERCC6L2, RANBP2, NLRP2, SCFD1, NTRK3, ANK2, SLC36A2, RSAD2, KTN1, ZNF148, MVD, SMARCA1, BOD1L1, DCLRE1C, BDNF, ARHGEF6, CCDC122, QKI, PDZD7, HSD17B7, SIRT1, RRM2B, TEX9, CWF19L2, ACSS2, EPRS1, SLC12A2, CIART, OFD1, SORBS2, HAS1, PSIP1, SCLT1, H3-5, NR6A1, TM6SF2, PPM1K, SPAG9, KPNA3, SLFN5, LRRC27, KMT2C, EHBP1, CD2AP, SPATA6, FBXO11, LRRC39, NHS, MAP3K2, PWWP3B, WWP1, SREK1IP1, CDH11, FPGT, MARCHF7, PPP4R3A, CEP162, TAF1D, MIA3, CDHR1, CTSO, TPPP3, RIF1, PARP14, MAP1B, NIPBL, TMEM161B, MAGT1, PIK3C2A, SMIM15, SACM1L, MOSPD2, SCOC, RGS8, SOX9, TIA1, PILRA, MEGF6, MALT1, SOHLH2, IPO7, SEPTIN2, ODF2L, PRRG1, CLDN9, ARHGAP12, SPOPL, CHAC1, SKIL, FGF21, ANKRD49, TNC, TLR6, FER, TRAPPC8, SQLE, UTP14C, YES1, ATP11C, NEB, MEF2A, RPS6KA3, RAPGEF6, FXYD1, ZFP62, CASP8AP2, NRBP2, EIF2AK2, CWC27, DCHS2, SNAPC3, MID2, HERC6, ENO2, CAV2, CCDC18, CEP350, RBM4B, SMG1, TRIM29, WRN, WBP4, VPS37A, KIZ, PNISR, PAPOLB, ZFC3H1, CCDC148, ZHX1, RP2, ZMYM2, ATR, TANK, RUNX1T1, ECHDC1, VCPIP1, COL3A1, PLCXD2, HECTD2, EFCAB3, DRAM2, HDGFL3, ALDH1L2, HAUS3, ZCCHC18, IZUMO4, YTHDC2, WAPL, TDRD3, SUZ12, KDM7A, BAZ2B, MBNL1, COX6A2, FZD5, CALCRL, HAS2, MYLK, RABGAP1L, CP, GCC2, LRRIQ3, STXBP5, INTS6, COPS2, CREB1, COL11A1, PWWP2A, CCDC17, KANTR, ESCO2, RNF32, BLZF1, H2BC4, NSRP1, GATA3, TNFAIP6, HSP90AA1, MYMX, GXYLT1, SLC17A9, MT-ND6, PCM1, HOXD3, SPARCL1, SLC25A40, POSTN, CLN3, ACSL3, OSBP2, SLC18A2, COL20A1, MT-ATP8, N4BP2, ZFYVE16, FNDC1, EFCAB8, BMPR2, SHPRH, GNPDA2, ZBTB10, PRPF38B, GNAQ, ARID4B, PLP1, CDC42BPA, F3, THOC1, STMN4, LIN7C, PIKFYVE, PNLDC1, CCDC141, ANKRD37, HSP90B1, AP5M1, IFIT3, IL18, RNF2, ACBD5, SLC1A5, RICTOR, ZFR2, TCEA3, PHYHD1, RGS11, PKIA, MYADM, LRRC4C, IFT81, HSD11B1, CSGALNACT2, PHIP, MT-ND1, TRAF3IP3, TPR, OSR2, PAXBP1, SLC15A2, ECSCR, FBN1, TTLL3, GABPA, FAM8A1, PPP1R12A, ENTPD2, SMC4, TCP11X2, USP18, RWDD3, RAP1A, EPC2, MOB1B, STXBP3, CUL4B, CCP110, GMFB, GARIN1A, TM7SF2, CCSER2, ALKBH8, TTBK2, BRCC3, ADAM22, MFSD2B, LGI4, PALS1, ALDH6A1, SLTM, DCUN1D1, MFAP5, MED13, TANC2, EFHC1, FMN1, UPF2, JAG1, KLF6, SYNM, TLK2, RBBP8, ATRX, ELOVL6, PSMC6, H2AC18, PDS5A, PPARGC1A, GPR35, TET2, RASA1, PGAP1, HGF, IREB2, ASPN, CAST, CYB5R1, ZBTB1, REXO2, PAPPA2, SCAPER, SWT1, CHD1, ABCA4, SENP6, PLAC1, NFAT5, MT-ND2, RHOBTB3, RBMS3, EDEM3, CPED1, LARP4B, RBMS1, NFIB, IGF2, TMEM44, MTERF2, PNN, HVCN1, ZKSCAN8, SNX16, SCAI, KLF4, MT-ND5, SLC16A4, TRIM23, MARCKS, IDI1, APOBR, PLCB4, TMED5, LYSMD3, ZDHHC21, GNG2, MAP9, SMC3, MTMR7, MASP2, FN1, PCYT1B, LARP4, KCNN3, FBLN5, ADAMTS6, TMEM123, SULT1A1, ANGPT1, SC5D, FDPS, UBA3, STRN3, DNAJC1, RAPSN, FAM161A, PCDHB16, PHF3, B3GAT2, QSER1, ULBP1, MAML2, SPIB, GPR173, ATAD5, SENP7, DYNLT3, TRMU, CBLN3, PKN2, DUSP15, MPHOSPH8, DZIP3, GPR137C, SP3, STAG2, RFX3, PTN, ABI3BP, ZC3H7A, ARL5B, PDE3B, ZKSCAN2, MYO5A, NAE1, GBP3, CEP85L, ACTA2, IFI44, CCDC47, EVI5, BMPR1A, CWC22, TBC1D8B, DGKH, AMN1, CCDC169, NAALAD2, GLMN, DUOX1, GXYLT2, PDLIM5, LUC7L2, AHR, OAZ3, FLT3LG, KRAS, VEGFA, RB1CC1, GPC6, FUBP1, MPP7, NPNT, CPA1, FNIP1, IKBIP, CCDC186, PRKAB2, SLC66A3, RSBN1, ZFP2, ALCAM, USP45, NR1D1, ZBTB37, CEP170, SMC5, THSD7A, CACYBP, SACS, MAN2A1, IGF1, RC3H2, KIRREL3, TDRKH, UNC13B, CHPT1, RNF138, GPBP1, ZRANB2, PAPOLG, AFAP1L2, ARHGAP20, CSDC2, DOCK11, TRIQK, SH3GLB1, RB1, MUC2, RNF13, DMAC2L, CLMN, CDC27, PRPF40A, TIMP3, SLC30A4, FAM107A, ZBTB33, FAM135B, LRCH2, NEMF, MAF, ZBTB26, CCN4, DMXL1, JCAD, ROCK2, LPCAT2, DNAJC21, MTM1, TINCR, MKI67, PELI1, POLR3G, OSBPL8, SSB, MT-ND4L, BHLHE40, NOX4, ASAH1, PLEKHN1, DRC8, PDZK1IP1, SUCO, ZC2HC1A, H3C14, RO60, MTSS1, RBM41, ONECUT2, ODR4, MECOM, NR2F6, STK3, PYROXD2, BBX, CCNC, LRRC17, KLHL33, TRMT13, TNNI2, UBE3A, ABCB11, NPR3, AGO3, NDRG1, CXXC4, HMGCS1, EEA1, DYNC2H1, DMXL2, ZSCAN26, TBX15, RLF, OSTN, DDR2, CFAP97, SOCS4, ATP2A3, RGS2, SLC7A3, NSDHL, GGT5, SETD2, TRPV1, B2M, CXCL10, SCN2A, PMVK, RAB36, UNC13C, GPR88, UVSSA, LIMS1, EDIL3, RALGAPA1, TASOR, ZCCHC7, ATXN3, FAM135A, TMEM106B, THAP2, ERRFI1, SEPTIN7, VCAN, H2BC8, STYX, CDON, SMC2, REL, MAGI3, RFX7, CUL5, USP9X, EMSY, MLLT3, CREBRF, USP25, RNF207, SENP8, TBXA2R, KBTBD8, FNDC3A, OGN, TRPV2, CAMK1D, NPPB, RNASEL, PLAG1, SUSD2, TSGA10, CEP290, GHR, RBBP6, CNTLN, CHADL, LACTB2, YTHDF3, RASA2, AKAP9, SPATA1, CTBS, CELF3, PAPPA, ABCG4, PDS5B, GAS2, ANKRD35, ITSN2, MT-ND4, KRCC1, RALGPS1, TMX3, NKTR, CEACAM1, CHM, TLE2, IMPG2, DHRS9, PHYHIPL, MARCHF3, ADRA2A, NXF3, CHD9, SLC25A36, RABEP1, PLEKHA4, UGGT2, PDGFB, PNMA1, SLF1, ASXL2, SOCS2, OXCT1, INPP1, WNT2B, ZUP1, NUCB2, ATAD2B, ATP7A, MICU3, FZD4, FST, ASCC3, SYTL1, MATR3, ZDHHC20, ZMYM5, SANBR, FAM199X, PCDHGA2, PCF11, MANEA, SMIM40, IQANK1, CERS4, EML5, DNTTIP2, MT-ATP6, KRT15, ANGPTL6, SEC31B, EMC2, DTNA, RASSF4, CALD1, ZC3H11A, GPR75, FMOD, PPP4R3B, PREX2, EIF5B, MIS18BP1, NEK1, SYAP1, KMT2E, MGAM, GULP1, MYSM1, APPL1, WDR44, PPIP5K2, USP34, ACVR2A, TRIP11, ASAH2, CPEB2, ZNF260, ELAVL2, KIF5C, CCDC39, GPHA2, FNBP1L, BBOF1, APOD, TCF7L1, FYTTD1, NAMPT, NR2F2, FCHO2, BTBD8, CEP112, TAB3, HID1, RTN4R, SFRP2, ACP3, RGS20, PPIL4, DACT1, SEMA6A, JAM2, SNED1, MEGF9, RAB39B, BRWD1, GGNBP2, SAPCD1, ZMAT1, PICALM, SCD5, JMJD1C, BCAP29, SAMD9L, RPGRIP1L, MYO9A, LCP1, FILIP1L, EGR1, SRSF11, CDKL5, INHBA, FXYD3, LNPK, SMC6, PLEK, UBE2V2, MX1, CPEB4, ORC4, MTX3, LIPG, MBNL2, NBEAL1, CEP83, MFAP4, NAPB, ZNF445, TPP2, EIF2S2, SNAP23, ITIH2, WASHC4, IFT74, RAB30, MR1, ZBTB20, MTO1, LCA5L, CD74, SNX13, CHIC1, USP32, CCNL1, KLHDC8B, ZAN, PURA, CEP135, SPON1, MBLAC2, CSNK1G3, ZFP37, LOX, ERO1A, INTS6L, SLC35G2, LRIF1, RMI1, KIF20B, CCDC34, F5, TRABD2B, GOLGA4, PANK3, PPP2R3A, CUL3, ACOT11, CCDC82, NREP, COMP, KRIT1, ABCA9, TSC22D2, TMTC3, OGFRL1, LCORL, LRRC55, DSEL, TAB2, PROKR1, TOP1, BCLAF1, TMEM170B, KIF5B, ADHFE1, RPS6KB1, ZEB2, LUC7L3, HLTF, PDCD4, MX2, ZFHX4, NPFF, DDX60, RAB27B, ABHD18, KDM6A, HMGCR, CYB561, SNRNP48, UGCG, TET1, CLDN19, TGFBR1, ZNF431, GBP6, AIF1, CCNE2, HERC3, PPWD1, UPRT, RND3, NPAS3, RBM27, USP16, PCDH18, IKZF2, ZBTB41, PSD3, DZANK1, ZFP57, SHOC2, FXR1, GIPC3, DDO, PPIG, STARD4, FAT4, TNMD, OMD, SLC7A5, ARHGAP29, EXOC5, BDP1, CELF2, RSRC2, CCDC88A, CREB5, RESF1, FMR1, TBC1D12, MYBL1, ATP11B, PPL, USP15, CCDC112, CLCN3, ARHGEF9, AKAP7, PGGT1B, CERT1, SCN7A, DENND2D, STAG1, ITGBL1, SAMTOR, KCNRG, SNX10, ZFPM2, EDN1, DPY19L4, XRN1, DENND4A, ATM, ABCA5, MTCP1, ITGA6, FGF2, CKAP5, ANKRD26, TUT4, IFIT1, HOOK3, PMS1, EPM2AIP1, ELL2
